Source: Rummagene, which extracts columns of genes from supplementary tables. Genes are given as human symbols even where the study used another organism, and not in the table's order.

Genes (181): ACBD5, ADAR, ARID1B, ARL3, AS3MT, B3GLCT, BAG1, BORCS7, BRCA2, CADM2, CAMLG, CCAR1, CCDC90B, CEBPZ, CFAP20, CLCN6, CMBL, CNOT7, COL3A1, COL6A1, COPS7A, COQ7, CORO2A, COX7A2L, CPSF2, CRBN, CRYL1, CTH, CTSA, CWC15, DAG1, DDX3Y, DDX42, DIDO1, DLGAP5, DNMT3A, DPP7, EHD4, EIF4E2, EPB41L5, EPN2, ERLEC1, ERMP1, EXOC8, FAHD1, FASTKD2, FCF1, FKBP9, FSTL1, FUCA2, G6PC3, GAK, GALNT1, GALT, GID8, GNG12, GOSR1, GRK2, HBB, HECTD1, HNRNPLL, HOXC8, HSPB1, INF2, INTS13, ISCA1, ITGA7, KCMF1, KDM2B, LEO1, LRRCC1, LSM1, MAP2K4, MBD1, MCMBP, MED23, MED24, MLLT11, MPRIP, MRPL11, MRPL18, MRPL40, MSH3, MT1F, MTRES1, NAXD, NCS1, NDC1, NDNF, NELFA, NMNAT1, NRXN1, NTMT1, NUP153, OPCML, ORC2, PHF2, PHF24, PHOX2B, PHYHIP, PIK3C2A, PIKFYVE, PLCB1, PNKP, PNPLA6, PODXL, POLR2K, PON2, PPAN, PPP1R14A, PPP1R14B, PRKAR1A, PRKCB, PRORP, PUS1, PWWP2A, QSOX2, RBM34, RCHY1, RNF126, RNF214, RNF7, RPAP3, RPS4Y1, RRP15, RRP7A, RSRC2, SAFB2, SAMHD1, SART1, SCD, SCML2, SCO2, SCYL1, SEC61G, SEPTIN10, SERPINB6, SH3GLB2, SKIC8, SLC16A3, SLC25A46, SLC27A4, SLC29A1, SLC9A6, SLC9A7, SPAG9, SRGAP2, SRSF10, STK4, STRIP1, STUB1, SUMO2, SV2C, TACC2, TAOK2, TBC1D10B, TBC1D15, TMEM214, TMEM230, TOM1L2, TOMM34, TOR1A, TRAPPC6B, TRMT1L, TSC22D1, TSNAX, TXNDC9, TXNIP, UBE2V2, UBR5, UBXN1, VMA21, VPS33A, VPS50, VWA8, WASF1, WDR12, WDR73, ZC3H4, ZMYND8, ZNF532
Column: ACN3-10-150-s002.xlsx-ALSFRS-R_Baseline-alsfrs_baseline; ACN3-10-150-s002.xlsx-ALSFRS-R_Baseline-Unnamed_1
Caption: Each set of proteins matching the specific criteria outlined above is shown in Table **S2**  Table S2. Protein lists from heatmaps. Protein lists, log2‐fold change and p‐values from Limma for all contrasts. Individual lists correspond to the three groups in the Venn diagrams of Figure 1  Click here for additional data file

Genes (147): ACBD5, ARID3B, ARRB1, ATOX1, BTBD17, CAMLG, CCAR1, CCDC90B, CHAMP1, CHMP2A, CMBL, COPS7A, CRBN, CRYL1, CTH, CTSA, CWC15, CYB5R1, DDX3Y, DDX42, DHX37, DHX8, DNMT3A, DPP7, EGFR, EGLN1, EHD4, EPN2, ETHE1, EXOC8, FAM120A, FAM241B, FAM89B, FMR1, FXN, G6PC3, GID8, GLRX3, GOLPH3, GOSR1, H2AX, HAUS6, HECTD1, HPCAL4, IFT46, IMP3, INTS4, ISCA1, ITGA7, IWS1, KCMF1, KIF11, LRRCC1, MAP2K1, MAP2K2, MBD1, MCMBP, MED23, MEPCE, MKI67, MOCS3, MPND, MPRIP, MRPL18, MSH3, MT1F, MYO9A, NDRG2, NHERF1, NID2, NIPSNAP3A, NME3, NMNAT1, NR6A1, NRXN1, NVL, OPCML, PATL1, PBLD, PEX19, PHYHIP, PIK3C2A, PKN1, PLCB1, PLCB3, PLK1, PLXNB1, PNKP, PODXL, POLR1D, POLR2H, POLR2K, PRKCB, PUS1, RAB22A, RABGEF1, RBM28, RBM34, RIC8A, RPE, RRP15, RSRC2, SACS, SAMHD1, SART1, SCML2, SCO2, SEC11C, SEPTIN10, SEPTIN4, SERPINB6, SHISA7, SKIC8, SKP1, SLC16A3, SLC27A4, SLC9A7, SNW1, SPAG9, SRSF10, STK4, STUB1, SUPT6H, SYAP1, SYN2, TBC1D5, TKFC, TMEM230, TOR1A, TRMT1L, TSC22D1, TSNAX, TTC19, TXLNG, UBE2S, UBE2V2, UBR5, UBXN1, UHRF2, USP22, VMA21, VMP1, VPS33A, WASF3, YME1L1, ZMYND8, ZNF532
Column: ACN3-10-150-s002.xlsx-ALSFRS-R_Baseline-Unnamed_5; ACN3-10-150-s002.xlsx-ALSFRS-R_Baseline-Unnamed_6

Genes (58): ATG9A, ATP5MJ, BRCA2, C17orf75, CADM2, CBL, CD2BP2, CEP41, CHL1, COX7A2L, CYB5R1, DCUN1D5, DHX8, DIAPH1, DLG1, ERMP1, FADS1, FXN, H2AX, IFT46, ITGA6, ITIH4, KIF11, LACTB, MAP2K2, MAX, MCFD2, MED24, MEPCE, NIPSNAP3A, PALS1, PDCD4, PDK1, PEX19, PHF3, PI4KA, PISD, PLA2G15, PLCB3, POLB, PWP1, RIC8A, RNASET2, RRP8, SACS, SCD, SCFD2, SCLY, SDF4, SDHB, SNW1, SS18L1, SUOX, TPM2, TRAF6, TRIAP1, TTC19, UQCC1
Column: ACN3-10-150-s002.xlsx-ALSFRS-R_Baseline-Unnamed_10

Genes (59): ATG9A, ATP5MJ, BRCA2, C17orf75, CADM2, CBL, CD2BP2, CEP41, CHL1, COX7A2L, CYB5R1, DCUN1D5, DHX8, DIAPH1, DLG1, ERMP1, FADS1, FXN, H2AX, IFT46, ITGA6, ITIH4, KIF11, LACTB, MAP2K2, MAX, MCFD2, MED24, MEPCE, MT-CYB, NIPSNAP3A, PALS1, PDCD4, PDK1, PEX19, PHF3, PI4KA, PISD, PLA2G15, PLCB3, POLB, PWP1, RIC8A, RNASET2, RRP8, SACS, SCD, SCFD2, SCLY, SDF4, SDHB, SNW1, SS18L1, SUOX, TPM2, TRAF6, TRIAP1, TTC19, UQCC1
Column: ACN3-10-150-s002.xlsx-ALSFRS-R_Baseline-Unnamed_11

Genes (85): ALG1, APOD, ARID1B, ARVCF, ASTN1, BET1, CADM2, CALB1, CCDC90B, CLIP1, CPSF3, CPXM1, CRYL1, CTSA, CWC15, DDX42, DIP2B, DLG1, DLGAP5, EI24, EPHX2, ERMP1, FGFBP3, FSTL1, FXYD7, GID8, GLTP, GRK5, HID1, HSPA13, IGFBP3, INTS13, ITGA7, KAT7, LDB1, MAP2K4, MRM3, MRPL18, MTRES1, MXRA7, NCAPD3, NDUFB11, NMNAT1, NRAS, ORC2, OSGEP, PCLO, PHYHIP, PISD, PLCB1, POLRMT, PPP3CC, PTPRZ1, PUS1, QSOX2, RBM34, RBM4B, RIMOC1, RIPOR1, RPL38, RPS4Y1, RSRC2, RUSF1, SBF1, SCRIB, SEPTIN4, SERPINF1, SET, SLC25A46, SLC29A1, SMAP1, SPIN1, STX5, TMLHE, TSC22D1, TUBB2A, TXNDC9, TXNIP, UBR5, VPS50, WAPL, WDR73, XRN2, ZNF219, ZNF532
Column: ACN3-10-150-s002.xlsx-ALSFRS-R_Slope-alsfrs_slope; ACN3-10-150-s002.xlsx-ALSFRS-R_Slope-Unnamed_1

Genes (173): ACBD5, ARFGAP3, ARID1B, ARID3B, ARL3, ASS1, ATAD3B, ATP2B4, BAG1, BCAM, BDNF, BKGD, BRCA2, BTBD17, CAMK2B, CAMLG, CCAR1, CCDC90B, CDC42EP4, CHAMP1, CHMP2A, CLSTN2, CMBL, CNOT7, COASY, COL3A1, COPS7A, COQ5, CORO2A, COX15, CPSF2, CRBN, CRYL1, CTSA, CWC15, DDX3Y, DDX42, DHFR, DHX32, DHX37, DNAH5, DNMT3A, DPP7, EHD4, EPN2, ERMP1, ETHE1, EXOC2, EXOC8, FASTKD4, FKBP9, FN1, FSTL1, FUCA2, G6PC3, GABRB3, GAK, GALNT1, GALT, GET1, GLRX, GLRX3, GMDS, GNE, GOLM1, GOSR1, GRK2, HBB, HECTD1, HOXC8, HSPB1, IDH3G, IMP3, INF2, ITGA7, IWS1, KCMF1, KIF1B, KRT18, LNPEP, LRRCC1, LSM1, MBD1, MCAM, MED23, MPRIP, MRPL20, MSH3, MT1F, MVP, NCS1, NDC1, NHERF1, NID2, NME3, NMNAT1, NRXN1, NTMT1, NVL, OPCML, ORC2, P4HA2, PAK1, PBLD, PHF2, PHF24, PHOX2B, PHYHIP, PIK3C2A, PIKFYVE, PLCB1, PLK1, PLXNB1, PNKP, PODXL, POLR2K, POLRMT, PPP1R14B, PRKCB, PUS1, PWWP2A, QSOX2, RAB22A, RBM34, RCHY1, RNF214, RNF7, RPAP3, RRP15, RRP7A, RSRC2, SACS, SAFB2, SAMHD1, SART1, SCML2, SCO2, SKIC8, SLC16A3, SLC27A4, SLC35B4, SLC9A7, SNAPIN, SPAG9, SRGAP2, SRSF10, STAMBP, STK4, STUB1, SUMO2, SV2C, SYAP1, TACC2, TGFBR1, TNRC6B, TOMM34, TOMM40L, TOR1A, TSC22D1, TSNAX, TSPAN13, TXLNA, UBR5, UBXN1, UHRF2, VAT1L, VMA21, VMP1, VPS33A, WASF1, ZCCHC3, ZMYND8, ZNF532
Column: ACN3-10-150-s002.xlsx-ALSFRS-R_Slope-Unnamed_5; ACN3-10-150-s002.xlsx-ALSFRS-R_Slope-Unnamed_6

Genes (82): ACBD5, ARVCF, ASTN1, BDNF, BNIP1, C1orf174, CALB1, COL6A2, CORO1B, COX20, CPSF3, CPXM1, CTNNA3, CUL4A, DIP2B, DLG1, DNAJA1, DPP6, EI24, EIF4ENIF1, EPHX2, ETFDH, EXOC6B, EXOSC3, FGFBP3, FXN, FXYD7, FZD7, GDF15, GET1, GTF2A2, GTF3C1, GYS1, HID1, HSD11B2, IGFBP3, INTS10, KAT7, KIF1B, L2HGDH, LAMTOR3, MAD2L1, MCAM, MPV17, MRM3, MRPL2, NCAPD3, NDRG1, NDUFB11, NRAS, OCRL, OSGEP, PCLO, PIK3C2A, PISD, PSMG4, RAB30, RBM4B, RBM5, RIC8A, RIMOC1, RPL38, RUSF1, SBF1, SCRIB, SERPINF1, SET, SLC5A7, SPIN1, SPPL2A, SRSF3, SYN2, THSD7A, TNS1, TSR2, TUBB2A, UNC119B, VWA5A, WAPL, XRN2, ZNF219, ZNF22
Column: ACN3-10-150-s002.xlsx-ALSFRS-R_Slope-Unnamed_10; ACN3-10-150-s002.xlsx-ALSFRS-R_Slope-Unnamed_11

Genes (145): ACBD5, ARID1B, ARID2, ARID3B, BAG1, BORCS7, CADM2, CCAR1, CCDC90B, CEBPZ, CHMP5, CLSTN2, CMBL, COASY, COL6A1, COPS7A, CPSF2, CRBN, CRYL1, CTH, CTSA, CWC15, DAG1, DDX3Y, DDX42, DHX32, DLGAP5, DNMT3A, DPP7, EHD4, EPB41L5, EPN2, ERMP1, EXOC8, EXOSC3, FKBP9, FMR1, FUCA2, G6PC3, GAK, GALNT1, GALT, GID8, GOSR1, GRK2, HAUS6, HBB, HECTD1, HSPA13, HSPB1, IDE, IDH3G, INF2, INTS13, ITGA7, IWS1, KCMF1, LNPEP, LRRCC1, LSM1, MAP2K4, MBD1, MCMBP, MED23, MKI67, MPRIP, MRPL11, MRPL18, MSH3, MT1F, NAXD, NCS1, NDC1, NDNF, NHERF1, NMNAT1, NRXN1, NTMT1, NUDT16, NUP153, NVL, OPCML, PHF24, PHOX2B, PHYHIP, PIK3C2A, PLCB1, PLK1, PLS1, PNKP, PNPLA6, PODXL, POLR2K, PON2, PPP1R14B, PRKCB, PUS1, QSOX2, RCHY1, RNF214, RPAP3, RPS4Y1, RRP15, RSRC2, SACS, SAMHD1, SART1, SCML2, SEC11C, SEPTIN10, SEPTIN4, SKIC8, SLC16A3, SLC25A46, SLC27A4, SLC9A7, SLK, SPAG9, SRGAP2, SRSF10, STK4, STUB1, TMEM214, TMEM230, TOR1A, TRMT1L, TSC22D1, TSNAX, UBR5, UBXN1, UNC45A, URB1, VMA21, VMP1, VPS33A, VPS50, VWA8, WASF1, WDR12, WDR73, YME1L1, ZC3H4, ZC3HC1, ZMYND8, ZNF532
Column: ACN3-10-150-s002.xlsx-CBS_Baseline-cbs_baseline; ACN3-10-150-s002.xlsx-CBS_Baseline-Unnamed_1

Genes (168): ACBD5, ADD3, ALG1, ARF3, ATG9A, B3GLCT, BRCA2, CADM2, CAMLG, CCAR1, CCDC90B, CECR2, CFAP20, CHMP2B, CLCN6, CLIP1, CMBL, COPS7A, COQ7, CORO2A, CPSF4, CRBN, CREG1, CRYL1, CTH, CTNNA3, CTSA, CWC15, CWC22, DCPH1, DDX3Y, DDX42, DIDO1, DNAJC2, DNMT3A, EHD4, EPB41L5, EPN2, ERMP1, EXOC8, FAM120A, FCF1, FKBP9, FOXK1, FSTL1, G6PC3, GAK, GAN, GID8, GLMN, GLTP, GOLPH3, GOSR1, GSTA4, HIP1, HOXC8, IGSF11, INF2, INTS13, ITGA7, IWS1, KCMF1, KDM2B, LAMA5, LAMTOR2, LAMTOR5, LIMS1, LRRCC1, MAP2K7, MCMBP, ME1, MIEF1, MLLT11, MOV10, MPRIP, MRPL18, MRPS18A, MRRF, MTRES1, NCAPD3, NID2, NMNAT1, NRAS, NRXN1, NUP153, ORC5, PHF2, PHF24, PHOX2B, PHYHIP, PKN1, PLCB1, PLXNB1, PNPLA6, PPP3CC, PRKCB, PRORP, PRRC1, PUS1, RBM28, RBM34, RCHY1, RLIG1, RNF25, ROMO1, RPE, RRP7A, RSRC2, SAFB2, SAMHD1, SCML2, SEC11C, SEC24A, SELENOT, SEPTIN10, SEPTIN4, SERPINB6, SH3GLB2, SKIC8, SKP1, SLC16A3, SLC27A4, SLC9A6, SLC9A7, SNAP23, SNF8, SPAG9, SPR, SRGAP2, SRSF10, STK3, STUB1, SUMO2, SYAP1, TACC2, TBC1D10B, TBC1D13, TBC1D15, TBC1D5, THOC1, TIMM8A, TLE5, TNFRSF10B, TOM1L2, TPP2, TRAPPC6B, TRIP6, TSC22D1, TSNAX, TSPAN3, TXLNG, TXNDC9, UBE2S, UBE2V2, UBFD1, UBR5, UBXN1, UHRF2, UNC45A, UTP14A, VIPAS39, VMA21, VPS33A, VPS50, YIPF4, YY1, ZMYND8, ZNF532
Column: ACN3-10-150-s002.xlsx-CBS_Baseline-Unnamed_5

Genes (169): ACBD5, ADD3, ALG1, ARF3, ATG9A, B3GLCT, BRCA2, CADM2, CAMLG, CCAR1, CCDC90B, CECR2, CFAP20, CHMP2B, CLCN6, CLIP1, CMBL, COPS7A, COQ7, CORO2A, CPSF4, CRBN, CREG1, CRYL1, CTH, CTNNA3, CTSA, CWC15, CWC22, DCPH1, DDX3Y, DDX42, DIDO1, DNAJC2, DNMT3A, EHD4, EPB41L5, EPN2, ERMP1, EXOC8, FAM120A, FCF1, FKBP9, FOXK1, FSTL1, G6PC3, GAK, GAN, GID8, GLMN, GLTP, GOLPH3, GOSR1, GSTA4, HIP1, HOXC8, IGSF11, INF2, INTS13, ITGA7, IWS1, KCMF1, KDM2B, LAMA5, LAMTOR2, LAMTOR5, LIMS1, LRRCC1, MAP2K7, MCMBP, ME1, MIEF1, MLLT11, MOV10, MPRIP, MRPL18, MRPS18A, MRRF, MT-ND3, MTRES1, NCAPD3, NID2, NMNAT1, NRAS, NRXN1, NUP153, ORC5, PHF2, PHF24, PHOX2B, PHYHIP, PKN1, PLCB1, PLXNB1, PNPLA6, PPP3CC, PRKCB, PRORP, PRRC1, PUS1, RBM28, RBM34, RCHY1, RLIG1, RNF25, ROMO1, RPE, RRP7A, RSRC2, SAFB2, SAMHD1, SCML2, SEC11C, SEC24A, SELENOT, SEPTIN10, SEPTIN4, SERPINB6, SH3GLB2, SKIC8, SKP1, SLC16A3, SLC27A4, SLC9A6, SLC9A7, SNAP23, SNF8, SPAG9, SPR, SRGAP2, SRSF10, STK3, STUB1, SUMO2, SYAP1, TACC2, TBC1D10B, TBC1D13, TBC1D15, TBC1D5, THOC1, TIMM8A, TLE5, TNFRSF10B, TOM1L2, TPP2, TRAPPC6B, TRIP6, TSC22D1, TSNAX, TSPAN3, TXLNG, TXNDC9, UBE2S, UBE2V2, UBFD1, UBR5, UBXN1, UHRF2, UNC45A, UTP14A, VIPAS39, VMA21, VPS33A, VPS50, YIPF4, YY1, ZMYND8, ZNF532
Column: ACN3-10-150-s002.xlsx-CBS_Baseline-Unnamed_6

Genes (59): ADD3, ALKBH5, BET1, C17orf75, CHD1, CHMP5, CLDN6, CMC1, COMMD2, CREG1, CTNNA3, DHX36, EBF3, EML1, ENSA, EXOC3, GAN, GLTP, GSTM1, HACD2, HECTD1, IDE, IGSF11, INPP4A, KHDRBS2, KRT19, LAMTOR5, MED4, MRPS18A, MRRF, MSMO1, NCAPD3, NDC1, NENF, NRAS, NT5DC1, PPM1B, PPM1H, PRRC1, RALGAPB, RBPJ, RLIG1, RRP8, SCAPER, SGF29, SH3GLB2, TASOR, TCEAL4, THOC1, TSPAN3, TXLNG, UBFD1, UTP11, UTP14A, VIPAS39, VPS13A, VPS16, WDR82, ZC3H15
Column: ACN3-10-150-s002.xlsx-CBS_Baseline-Unnamed_10; ACN3-10-150-s002.xlsx-CBS_Baseline-Unnamed_11

Genes (63): ANXA4, APBA1, ARFIP1, ARMC8, BAZ1B, BCLAF1, C1orf174, CDK13, CDKN2AIP, CHLSN, CLCN7, COL4A1, COL5A2, COL8A1, CTNNA2, DHX29, DNAH3, EIF3J, ENO3, ENSA, FBN2, GFM2, HAX1, HID1, IGSF21, IQSEC1, LRRN1, MANBA, MEST, MRPS11, MRPS2, MYO3A, NDUFB11, NFU1, NKAP, NOC3L, NRAS, NUDT16L1, PAWR, PCDHB2, PLCB1, PPM1B, PSMG3, PTPN23, RAP2B, RBM15, RLIG1, SBF1, SCAF1, SEC61A2, SEPTIN7, SERPINE2, SOWAHA, SPTBN4, TBC1D15, TOMM34, TOX4, TRMT1, UFSP2, UTP18, VPS33A, VPS36, ZC3H7B
Column: ACN3-10-150-s002.xlsx-CBS_Slope-cbs_slope; ACN3-10-150-s002.xlsx-CBS_Slope-Unnamed_1

Genes (75): AAMP, ADD3, ADI1, ADK, AKAP8, APOE, BDH2, C17orf75, CCNY, CD99, CDH13, CPNE1, DCK, DHTKD1, DHX36, ECSIT, ENO3, ERCC3, FBXO22, FMNL2, GALK1, GLMN, GRPEL1, HABP4, HIP1, HSPB1, INPP4A, JAGN1, KAT7, LCLAT1, LOXL1, MAP7D1, MPRIP, MRRF, MTMR7, NDC1, NENF, NFYB, NTPCR, NUDT1, PBXIP1, PCYOX1L, PDIA5, PEX11B, PEX14, PHF2, POLD2, POLR2D, PPM1F, PRRC1, PSPH, PTMS, PURB, RCHY1, RIMS3, RNGTT, SCD, SEL1L, SGTB, SMC4, SNX4, STX5, SUPV3L1, TARS2, TBC1D13, TIMM29, TMLHE, TOR2A, UHRF2, WDR73, XRN2, YY1, ZC3H13, ZFPL1, ZNF346
Column: ACN3-10-150-s002.xlsx-CBS_Slope-Unnamed_5; ACN3-10-150-s002.xlsx-CBS_Slope-Unnamed_6

Genes (72): ACBD5, ADD3, AMPD2, ANXA4, APBA1, ARFIP1, BCKDHA, BCLAF1, BDH2, C17orf75, CCNY, CDK13, CHLSN, CLCN7, COL5A2, COL8A1, CPNE1, CTNNA2, DDX41, DNAH3, FBXO22, GFM2, GRPEL1, HABP4, HSPB1, INPP4A, IQSEC1, JAGN1, KAT7, LMNA, MANBA, MRC2, MRPS11, MRPS2, MRPS31, MYO3A, NDC1, NDUFB11, NFU1, NFYB, NKAP, NRAS, NUDT1, PAWR, PCDHB2, PCYOX1L, PPM1F, PTPN23, RAP2B, RBM15, RLIG1, RNGTT, SBF1, SCD, SGTB, SMC4, SNX4, SOWAHA, STK3, STX5, TARS2, TIMM50, TMLHE, TOX4, TRMT1, UBTD2, UFSP2, UTP18, VPS36, YY1, ZC3H13, ZFPL1
Column: ACN3-10-150-s002.xlsx-CBS_Slope-Unnamed_10; ACN3-10-150-s002.xlsx-CBS_Slope-Unnamed_11

Genes (57): ANXA4, ARID1B, CALB1, CCNY, CRBN, CREG1, CRYL1, CTH, CWC15, DDX42, DLG1, ERMP1, EXOC8, FXN, G6PC3, GRPEL1, HSPB1, IKBKE, INPP4A, KCMF1, KIF11, LAMTOR5, MANBA, MED23, NDC1, NDUFB11, NFYB, NMNAT1, ORC2, PEX19, PISD, PLCB1, PNKP, POLR2K, POLRMT, PRKCB, PUS1, QSOX2, RNGTT, SART1, SCRIB, SET, SPAG9, STUB1, STX5, TARS2, THOC1, TMLHE, TOR1A, TTC19, TUBB2A, UBR5, UTP14A, VPS33A, WAPL, YY1, ZFPL1
Column: ACN3-10-150-s004.xlsx-Final_list_of_Modifiers-RNAi_screening_results_in_flies_expressing_mutant_TDP-43_M337V
Caption: (BDSC# 35788) along with RNAi transgenes against the fly homologues of candidate genes (Table **S3**)  Table S3. RNAi screening results in flies expressing mutant TDP‐43M337V. Columns indicate the names of the human and fly homologues, the catalogue number of each stock used and the corresponding score in the validation  Click here for additional data file

Paper: PMC9930436
